Paper: PMC8331310
Gene lists read by software from the paper's tables and supplementary files (Rummagene). Names were converted to human gene symbols, whatever the organism studied; row order is not kept.

Column: SCI2021-9929461.nxml--Gene
Caption: [9]. Briefly, 25 ng of cDNA was mixed with the gene-specific primers, described in **Table 1**  Gene-specific primers used in real-time PCRGAPDHCollagen type ICollagen type IIIFibronectinα-SMATFCD90CCL2CCL20CXCL1CXCL8CXCL10CXCL11CLDN1OCLNZO1JAMA
Genes (12): CCL2, CCL20, CLDN1, CXCL1, CXCL10, CXCL11, CXCL8, F11R, GAPDH, OCLN, TF, THY1
